Paper: PMC7653039 (part 2 of 2)
Source: Rummagene, which extracts columns of genes from supplementary tables. Genes are given as human symbols even where the study used another organism, and not in the table's order.

Column: 41598_2020_73885_MOESM5_ESM.xlsx-DE_miRNA_Targets_99th_KC-Unnamed_1
Caption: Supplementary Information 5
Genes (737): AADAT, ABHD14A-ACY1, ACRV1, ACSL3, ACTA1, ACTL10, ACTMAP, ACY1, ADARB1, ADAT1, ADGRA3, ADM5, ADORA2B, AGK, AHI1, AIG1, AKAIN1, AKAP9, ALDH1A1, ALKAL2, ALPI, ALS2CL, AMZ1, ANGPTL3, ANKRA2, ANO4, AOC3, APBA3, APPL2, AQP11, AREG, ARHGAP11B, ARHGDIA, ARK2C, ARL13A, ARL14EP, ARL14EPL, ARL2, ARL3, ARL8A, ARLN, ARMCX1, ARPC4, ARPC5, ARR3, ASF1A, ASPH, ATF7IP2, ATG12, ATOSB, ATP5MG, ATPSCKMT, ATXN7L2, BCAP29, BCAR3, BDH2, BEND6, BEX4, BFAR, BHLHE23, BICD1, BIRC5, BLOC1S2, BMP4, BORCS6, BRINP1, BTNL9, C10orf53, C10orf71, C11orf65, C12orf76, C14orf180, C1QTNF2, C1QTNF5, C1R, C1orf174, C1orf21, C1orf52, C2orf42, C8orf34, C9orf153, CA8, CALML3, CAPZA2, CASP10, CATSPERT, CAV2, CBLB, CCDC126, CCDC14, CCDC150, CCDC158, CCDC178, CCDC28A, CCL18, CCM2L, CCNE1, CCNE2, CCNL2, CCPG1, CCR9, CD160, CD177, CD36, CD38, CD44, CD55, CD83, CDA, CDC37L1, CDC42EP1, CDC42EP2, CDC42SE2, CDCA4, CDH26, CDH6, CDIN1, CDKN2B, CEBPA, CEBPG, CENPW, CEP57L1, CFAP141, CFAP20DC, CFAP300, CFAP45, CFAP97D1, CFLAR, CHAC1, CHCHD1, CHCHD10, CHEK1, CHGA, CHM, CHMP2B, CHRM5, CHRNA3, CHRNE, CIMIP5, CISD1, CITED4, CKLF, CLCN5, CLEC10A, CLK3, CMC4, CNGB1, CNN3, CNTNAP3, COMMD8, COMP, CORO1B, COX15, COX4I1, COXFA4, CP, CPNE4, CPO, CPSF7, CREBL2, CREG1, CRHBP, CRIPT, CRISP1, CSN2, CSNK1E, CSTB, CTNNA2, CTPS1, CYB5A, CYP19A1, CYTIP, DAP, DAPP1, DCAF4L2, DCK, DDX47, DGLUCY, DHRS9, DIO3, DISC1, DLEU7, DMRT3, DMTF1, DNAI4, DNAJB4, DNAJC25, DNAJC25-GNG10, DNASE2B, DPH5, DPH6, DPY30, DPYSL4, DTNA, DTNBP1, DUSP22, DUSP5, DYNC2LI1, DYNLL1, DYNLRB1, DZANK1, ECHDC1, ECM2, ECRG4, EFHC2, EIF2S3, EIF5AL1, ELAVL3, EMP3, ENOX2, ENPP5, EPHA6, EQTN, EXOSC1, FAM120B, FAM131C, FAM180A, FAM241A, FAM50B, FAM53C, FANCB, FASTK, FBXL15, FBXL22, FBXO17, FBXO40, FDX2, FGD4, FGF12, FLACC1, FNBP4, FNTA, FOXD4L6, FOXP2, FOXQ1, FUNDC2, FXYD2, FXYD6-FXYD2, G6PC2, GABARAPL2, GABRA4, GALK1, GALNT11, GALNT18, GALR2, GCA, GEMIN7, GGACT, GLRB, GLT6D1, GMFB, GNAI3, GNAT1, GNG10, GNG7, GON7, GPSM2, GPX8, GRPR, GSKIP, GSTA4, GTF2H5, GTPBP8, GTSF1, GYS2, H2AC6, H2BC12, H3-3A, H3C7, H4C15, HABP4, HACD4, HAGHL, HEBP1, HERC4, HES1, HES6, HFE, HHLA2, HIKESHI, HIRIP3, HMGCS1, HMGN1, HNF1A, HNRNPC, HOXB3, HOXB6, HOXC10, HOXC6, HPGDS, HSD11B1L, HSFY1, HSFY2, HSPBP1, HSPE1-MOB4, HTR5A, HYDIN, IFNA4, IFNK, IFT74, IKBKB, IL20RA, IL25, IL4R, IL6, INS-IGF2, IRAK3, ITM2B, KCNA3, KCNC3, KCNE3, KCNK7, KCNMB1, KCTD2, KIAA1328, KIF13A, KIF23, KLF15, KLF2, KLHDC8B, KLHDC9, KLK13, KLRC3, KLRG1, KREMEN1, KRTAP20-3, KRTAP9-4, KRTAP9-6, KRTAP9-8, LACTB2, LAMA1, LAMA4, LANCL3, LARGE2, LAT, LAYN, LCE2D, LDLRAD2, LEF1, LGALS9B, LGALS9C, LIMA1, LIME1, LMO4, LPAR6, LRP1, LRP10, LRPPRC, LRRTM2, LRTOMT, LYRM4, LZTFL1, MAD2L1, MAGEA12, MAGEB1, MAP4K3, MATCAP1, MATCAP2, MATN4, MCUB, MDM4, MED15, MED17, MED21, MED31, MFAP4, MGST1, MIA, MICB, MME, MMGT1, MNAT1, MOB1A, MOB4, MOGS, MORC4, MPV17, MPZL3, MRPL11, MRPL47, MRPS5, MTARC1, MTERF2, MUC12, MVP, MYCN, MYL3, MYL6, MYO1C, MYOT, N4BP1, NAA30, NAALADL1, NAPG, NAXD, NCLN, NDP, NDUFA3, NDUFB10, NDUFC1, NDUFC2, NDUFS5, NDUFS7, NECAB1, NEDD1, NEMF, NFE2L2, NFKBIA, NFYC, NHLRC3, NIF3L1, NKAIN2, NME5, NME6, NNAT, NOP10, NOPCHAP1, NRARP, NRG1, NRIP3, NTN4, NTPCR, NUBPL, NUDT11, NUDT4, NUP160, NUP42, NUPR1, NXF1, OARD1, OASL, OAZ2, OLFM1, OLFML3, OMG, OOEP, OOSP2, OPRK1, OPRM1, OR10W1, OR2A7, OR4M1, OR51E1, ORC6, OSCP1, OSGEP, OTX2, P2RX6, P4HB, PAIP2, PALMD, PAX1, PCNX2, PCOLCE2, PCSK5, PDLIM3, PEX13, PEX5, PGA3, PGA4, PGPEP1L, PHC2, PHC3, PIGH, PIGN, PIP4P2, PLAC8, PLAG1, PLCZ1, PLEKHA1, PLPP6, PMP2, PMPCA, PMPCB, PNMT, PNOC, POLR2J2, POLR3F, POU5F1B, PPA2, PPIE, PPIL2, PPIL4, PPP1R11, PPP2R3C, PRDX2, PRDX5, PRELID2, PRPF38B, PRR13, PRR18, PRSS23, PSIP1, PSMA1, PSMD5, PSPH, PSTK, PTAR1, PTGR1, PTH, PTHLH, PTK2B, PTMS, PTRHD1, PTS, RACK1, RAD9A, RAMP2, RAX, RBCK1, RBM14-RBM4, RBM4, RBM6, RBMXL1, RCAN1, RCCD1, RCN2, RCOR3, RFESD, RFLNB, RGS22, RHOA, RHOB, RIC3, RMND1, RNASET2, RNF138, RNF139, RNF32, RNF34, RNF4, RNF44, ROPN1, ROPN1B, RPGR, RPL14, RPL15, RPL18A, RPL21, RPL31, RPS21, RPS4X, RRAS, RSPO1, RSPO3, RTKN2, RUBCNL, S100A2, SALL1, SAMHD1, SCG5, SCLT1, SCX, SDHAF3, SDHAF4, SENP1, SERP1, SERPINA1, SERPINB1, SERPINB2, SFRP2, SGK1, SH2D1A, SH3BGRL2, SHKBP1, SIRT4, SIT1, SLC17A5, SLC19A3, SLC20A2, SLC22A31, SLC22A9, SLC24A1, SLC25A27, SLC30A5, SLC35A1, SLC35D2, SLC35G1, SLC35G2, SLCO1B1, SLCO1B3, SLF1, SLFN5, SMAD7, SMARCAL1, SMARCE1, SMIM11, SMIM15, SMIM18, SMIM21, SMIM30, SNAP29, SNAPC5, SNN, SNRNP35, SNRPF, SORCS3, SOX2, SP100, SPACA1, SPARCL1, SPEF2, SPI1, SPMIP10, SPMIP5, SPTSSB, SPX, SRP14, SRPRA, SRSF10, SRSF11, SRSF9, SRXN1, SS18L2, STARD6, STEAP1B, STEEP1, STK33, STOX1, SULT1C2, SYAP1, SYCE1L, SYNGR1, SZT2, TANGO2, TANGO6, TAS2R20, TASP1, TAX1BP3, TBC1D17, TBCA, TBCC, TBP, TESK1, TEX12, THAP1, THAP5, THPO, THTPA, TIGD2, TIMM22, TIMM29, TIMM8B, TM2D2, TM4SF4, TMC3, TMCO5A, TMEM100, TMEM120B, TMEM184C, TMEM192, TMEM202, TMEM25, TMEM263, TMEM52, TMEM74B, TMEM80, TMEM98, TMPRSS11E, TNFAIP6, TNFAIP8, TRA2B, TRAM1, TRAPPC13, TRDMT1, TRIM17, TRIM31, TRIP12, TRNAU1AP, TSC22D3, TSHR, TSLP, TSSK1B, TTC12, TTC19, TTI1, TTN, TUT7, UBE2A, UCHL5, UEVLD, UGT2A1, UNC93B1, UPP2, UQCC5, UQCR11, USF3, USH1C, USP25, USP3, USP40, UTP14C, UTP23, VCAM1, VEGFA, VIM, VKORC1L1, VWA5A, WBP2NL, WDR26, WDR35, WEE1, WIPI2, WNT3A, WNT7A, WRNIP1, WSB1, YDJC, YTHDC1, YWHAH, ZC3H15, ZCRB1, ZDHHC1, ZFP41, ZFY, ZNF134, ZNF174, ZNF197, ZNF30, ZNF439, ZNF451, ZNF480, ZNF490, ZNF526, ZNF528, ZNF546, ZNF554, ZNF563, ZNF599, ZNF611, ZNF706, ZNF771, ZNF791, ZNF816, ZNF860, ZSCAN18, ZSCAN21

Column: 41598_2020_73885_MOESM4_ESM.xlsx-Targets_top_18_miRNAs-Predicted_from_Targetscan_7_target_genes_for_the_18_most_expressed_miRNAs_16_known_and_2_novel_across_the_three_breeds
Caption: Supplementary Information 4
Genes (1002): ABCA1, ABCB7, ABCG5, ABHD17B, ABHD6, ACAT1, ACAT2, ACKR4, ACTC1, ADAM10, ADAM2, ADAMTS12, ADGRE1, ADM, ADORA2B, ADRB2, AEBP2, AFG2B, AGK, AGR2, AKAP9, AKR1B10, AKR1B15, ALDH1A1, ALG10, ALG2, ALG5, AMACR, ANAPC13, ANG, ANGEL2, ANK3, ANKRA2, ANKRD11, ANKRD34B, ANKRD42, ANXA3, AOPEP, AP1AR, AP3M1, APBB1IP, APBB3, APOC2, APOC4, AQP11, ARAF, ARG2, ARHGAP24, ARHGAP29, ARK2C, ARL14EPL, ARL6IP5, ARPC3, ARRB1, ART3, ASB18, ASB3, ASGR2, ASPDH, ASPN, ATF3, ATG12, ATOH1, ATP6AP2, ATP8A1, AUNIP, B4GALNT2, B4GALT4, B4GALT6, BATF3, BBS10, BBS5, BCAT2, BCCIP, BCL10, BCL2L13, BEGAIN, BEND6, BEST3, BEST4, BGN, BHLHE22, BICD1, BICD2, BID, BIRC5, BLCAP, BLOC1S2, BLOC1S6, BMX, BNIPL, BOC, BOD1, BOD1L2, BRD3, BRI3, BRSK1, C15orf61, C17orf75, C18orf32, C19orf12, C1RL, C1orf35, C2CD4A, C2CD4C, C3AR1, C5orf24, C5orf46, C8orf76, C9, C9orf153, C9orf40, CA7, CABS1, CACNA2D3, CALCB, CALHM3, CAMTA1, CAPN3, CAPN5, CAPRIN2, CARF, CAT, CAV3, CCDC102B, CCDC149, CCDC47, CCDC62, CCDC7, CCL1, CCL20, CCL4L2, CCN1, CCNC, CCNG1, CCNL2, CCNT2, CD1A, CD200R1, CD28, CD38, CD55, CD69, CDC23, CDC42, CDH13, CDK8, CDNF, CDV3, CDX2, CDYL, CELA2A, CELA2B, CENPP, CEP72, CEP95, CETN3, CFL2, CHCHD10, CHCHD4, CHCHD7, CHMP5, CIBAR1, CIDEC, CKLF, CKS1B, CKS2, CLDN1, CLDN10, CLDN11, CLIC4, CLUL1, CNEP1R1, COA5, COIL, COMMD6, COMMD8, COPS2, COQ3, CORO1A, COX17, COX6B1, COX7A2, COX7A2L, COX7B, CPA6, CPPED1, CPSF7, CPVL, CRADD, CRB1, CREB1, CREG1, CRELD1, CRHBP, CRLS1, CRP, CRYZ, CRYZL1, CSF2, CSMD2, CSRP2, CSTA, CTBS, CTSA, CTXN2, CXADR, CXCL11, CXCL9, CXorf66, CYLC2, CYP3A5, CYRIB, CYTH3, DAOA, DCAF13, DCAF4L2, DCK, DCN, DDAH1, DDIT4, DENND1A, DHFR, DHX32, DHX57, DIMT1, DKK1, DLG4, DLGAP1, DMGDH, DMP1, DNAAF19, DNAAF6, DNAI2, DNAJB9, DNAJC1, DNAJC4, DNASE1L2, DPH3, DPPA3, DPYD, DQX1, DRAP1, DTD2, DUS2, DUSP1, DUSP18, DUSP22, DUSP23, DUT, DYM, DYNC1I2, DYNLT3, EBAG9, EBF2, EBI3, EBPL, ECHDC1, EED, EGFL6, EIF1B, ELF1, ELK4, ELP4, EML2, EMP1, ENDOU, ENOSF1, ENY2, EOGT, EPB41L2, EPB41L4A, EPGN, ERCC1, ERCC4, ERGIC2, ERI1, ESAM, ESPL1, EXOC7, EYA1, EZH2, FABP5, FAM13A, FAM170B, FAM193B, FAM194C, FAM20C, FAM221A, FAM229B, FANCD2, FARP1, FAS, FASTKD5, FBLN1, FBXO3, FCRL1, FDX1, FEZ1, FGF18, FGF20, FGF7, FILIP1L, FIMP1, FKBP11, FKBP7, FKTN, FLRT3, FLT1, FOS, FOXJ2, FRAT2, FRMPD2, FTL, FXYD2, FXYD6-FXYD2, GABARAPL1, GADD45A, GADD45B, GAS7, GATM, GCFC2, GCH1, GCHFR, GDE1, GDF10, GDF3, GDPD1, GEMIN2, GEMIN7, GGACT, GGCT, GGH, GHDC, GHRHR, GIMAP4, GLIPR1, GLIPR2, GLRB, GMFB, GNAT2, GNB5, GNG10, GNG12, GNGT1, GNPDA2, GNPNAT1, GOLGA4, GOLM1, GORASP1, GOSR2, GPATCH2, GPR22, GPR52, GPR75-ASB3, GPX5, GRB2, GRIK1, GSC2, GTF2H1, GTSE1, GZMH, GZMM, H2AC15, H2AZ2, H2BC5, H3-3A, H3-3B, H3C7, HAND1, HARBI1, HBG1, HBS1L, HDHD2, HEBP2, HELLS, HERC4, HLA-DQA1, HLA-DQA2, HMGA1, HMGA2, HNRNPC, HOPX, HPDL, HSD17B11, HSD17B6, HTATIP2, HTR1F, HTR4, IAPP, ID4, IFI30, IFNA16, IFNA21, IFNA8, IFNG, IFRD1, IFT20, IFT81, IL11, IL12A, IL13, IL15, IL1RAPL2, IL36B, IL7R, INHBB, INPP4B, INSL5, INTS12, INTS6, IQCB1, IRAK1BP1, ISCA2, ISCU, ITM2B, ITSN2, JAGN1, KATNBL1, KCNH7, KCNMB3, KCTD13, KLC3, KLHDC1, KLHL24, KLHL41, KLRD1, KMO, KRT6B, KRTAP24-1, KRTCAP3, KYNU, LDHA, LGI1, LHCGR, LIN7C, LIPT2, LMO4, LPAR6, LRIG3, LRRC17, LRRC57, LRRC72, LRRIQ3, LSM4, LSM5, LTB4R2, LY6K, LYPD3, LYRM7, LYZ, M6PR, MAB21L1, MACIR, MAGEA9, MAK, MAP7, MAPK10, MAPK4, MAPK9, MATN3, MBD2, MBL2, MCF2L, MCMDC2, MDH1, MED10, MED21, MED4, MED8, MEDAG, MEMO1, METTL17, METTL21A, METTL5, MFAP4, MIA3, MIPOL1, MIX23, MLANA, MLF1, MMD, MMP7, MOB4, MOBP, MOCS2, MOSPD2, MPC2, MPZL3, MRGBP, MROH2A, MRPL11, MRPL19, MRPL34, MRPL42, MRPL45, MRPL9, MRPS10, MRRF, MRTFB, MS4A8, MSANTD4, MSR1, MTHFD2L, MTHFR, MUC13, MX2, MYCN, MYLIP, MYO1F, MYO3A, NAA20, NAAA, NAALAD2, NABP1, NAP1L1, NAP1L3, NBN, NCBP2, NCF4, NDUFA11, NDUFA3, NDUFAF5, NDUFB10, NDUFS3, NDUFS4, NDUFS6, NDUFV2, NECAP2, NELL2, NET1, NEU1, NEUROD1, NFKBID, NGEF, NGF, NHLRC1, NKAIN2, NKIRAS1, NKX2-3, NLK, NMB, NME1, NME9, NMI, NMRK1, NOC3L, NOL8, NOVA1, NPEPL1, NPHP1, NPL, NPNT, NPSR1, NR1I3, NR2F6, NRARP, NRAS, NRBP2, NREP, NSG2, NT5DC1, NTMT1, NUDT17, NUDT19, NUDT5, NUP160, NUP43, OARD1, OAZ3, ODF1, OGN, OLA1, OLFM3, OR2T34, OR52E4, OSTF1, P2RX2, P2RX4, P2RY12, P4HA3, PABIR3, PAIP2, PALM3, PAOX, PAQR3, PASK, PBXIP1, PCM1, PCMT1, PCMTD1, PCOLCE2, PCSK6, PDC, PDCD10, PDCD2, PDCD6, PDIA5, PDLIM5, PDSS1, PDSS2, PDZRN3, PEA15, PEX11G, PEX12, PFDN4, PFN2, PGAM1, PGBD2, PGBD4, PGC, PGCKA1, PHAX, PHLDA1, PHTF1, PIEZO1, PIGP, PIH1D2, PIK3C3, PITPNM2, PKIA, PKIB, PKP4, PLAC1, PLAC8, PLCL2, PLCXD3, PLEKHF1, PLG, PLIN2, PLN, PLSCR1, PLXNA4, PMP2, PNPLA1, POFUT4, PON1, POU5F1B, PPARG, PPCS, PPEF1, PPP2R1A, PPP2R5C, PRKAA1, PRKCB, PROCR, PROK2, PRPF38A, PRPF38B, PRPF8, PRR15, PRR3, PRSS38, PRTFDC1, PSMA1, PSMG2, PTCH2, PTGER2, PTGFR, PTPN22, PUS10, QSOX1, RAB1A, RAB21, RAB24, RAB2A, RAB34, RAB38, RAB40A, RAB4A, RAB4B, RAB6B, RABIF, RAD51C, RAE1, RAET1L, RALYL, RANBP3L, RANBP9, RBM22, RBM3, RBM38, RBMXL1, RBP1, RBPMS2, RCAN3, RCN2, RD3L, RDM1, REPS1, RET, REXO2, RFXANK, RGS1, RGS2, RHEB, RIN3, RIOK1, RLIG1, RND3, RNF146, RNF32, RNFT1, RNGTT, RP2, RPA3, RPF1, RPGR, RPL10A, RPL11, RPL14, RPL15, RPL17-C18orf32, RPL37, RPL4, RPL41, RPL7L1, RPP25L, RPS27, RPUSD3, RRAD, RSAD2, RTCA, RTKN2, RWDD3, SAE1, SAXO2, SAXO6, SCAF11, SCAMP4, SCCPDH, SCN9A, SDHD, SENP2, SEPTIN10, SERF1A, SERF1B, SERPINA9, SERPINB1, SERPINB9, SERPINE1, SETD6, SETD7, SFT2D1, SFTPC, SFXN4, SGK1, SGK3, SH3BGRL, SH3YL1, SHLD1, SHTN1, SIRT1, SLC16A1, SLC16A4, SLC16A5, SLC16A7, SLC1A6, SLC1A7, SLC22A2, SLC25A21, SLC25A30, SLC25A32, SLC26A8, SLC33A1, SLC35A5, SLC35B3, SLC35D2, SLC39A11, SLC39A2, SLC46A3, SLC4A10, SLC9B1, SLCO6A1, SLFN12, SLFN12L, SLX1A, SLX1B, SMAD4, SMARCA5, SMC3, SMIM15, SMIM8, SMNDC1, SMS, SMYD3, SNCG, SNRNP27, SNRPB2, SNRPD2, SNTN, SNX3, SOAT1, SOCS1, SOD2, SPACA1, SPAG16, SPAG8, SPCS1, SPDYA, SPESP1, SPG21, SPI1, SPINT1, SPMAP2, SPRR1B, SPRYD4, SRA1, SRSF7, SRXN1, SSPN, ST3GAL6, ST6GALNAC1, ST6GALNAC2, STAM, STEAP1B, STMN1, STMN4, STMND1, STRADB, STYX, SUB1, SULT1C2, SULT1C4, SULT4A1, SULT6B1, SWSAP1, SYPL1, TAF5, TAF7L, TAL2, TARS1, TATDN1, TBX4, TCEA1, TCEAL1, TCF21, TCFL5, TCP11L1, TDO2, TFAM, TFB2M, TGFA, THAP2, THAP5, THNSL1, THSD1, THTPA, TIAL1, TIMCC, TIMM8B, TIMMDC1, TLE1, TM4SF5, TMA16, TMBIM4, TMC4, TMEM107, TMEM161B, TMEM179B, TMEM192, TMEM196, TMEM202, TMEM218, TMEM223, TMEM234, TMEM242, TMEM258, TMEM54, TMEM67, TMEM68, TMEM9B, TMSB10, TMUB1, TNFAIP8, TNFRSF19, TNFSF18, TNFSF9, TNPO1, TNS1, TNXB, TOB1, TOMM40L, TOMM6, TPD52, TPM3, TPR, TPRKB, TRA2B, TRAM1L1, TRAPPC3, TRAPPC6B, TRIM23, TRIM50, TRIM63, TRMT10A, TSC22D3, TSPAN1, TSR1, TTC13, TTC32, TTC8, TTLL5, TTPAL, TTR, TUBA1A, TUBB3, TUBGCP4, TUFM, TVP23C, TXN2, TXNDC9, TXNRD3, UBALD2, UBAP2L, UBE2A, UBE2D1, UBE2D2, UBE2D3, UBE2E1, UBE2E2, UBE2F, UBE2I, UBE2J1, UBE2N, UBE4B, UCHL5, UEVLD, UGGT2, UGP2, UPK1A, UQCC6, URM1, USP40, USP45, USP48, UTP14C, VAMP4, VEGFB, VMAC, VMP1, VNN2, VPS45, VSTM1, VSTM2B, VSX1, VWF, WDFY4, WDR11, WDR3, WDR72, WDR74, WDR88, WSB1, XTBD1, YAE1, YAF2, YWHAH, YWHAZ, ZAR1, ZBP1, ZBTB8A, ZC3H12D, ZCCHC10, ZCCHC8, ZDHHC16, ZDHHC6, ZFP36, ZMAT2, ZMYND10, ZNF157, ZNF229, ZNF263, ZNF280D, ZNF286A, ZNF302, ZNF311, ZNF317, ZNF341, ZNF350, ZNF382, ZNF415, ZNF432, ZNF454, ZNF512, ZNF544, ZNF548, ZNF567, ZNF569, ZNF576, ZNF586, ZNF599, ZNF614, ZNF668, ZNF774, ZNF804A, ZNF839, ZNF860, ZNG1F, ZNHIT3, ZP1, ZWINT

Column: 41598_2020_73885_MOESM6_ESM.xlsx-DE_miRNA_targets_Angus_DE_genes-Unnamed_1
Caption: Supplementary Information 6
Genes (44): ACSS2, ADIPOR2, ASCL1, CABYR, CCDC80, CDHR5, CHL1, CLEC4F, COL1A1, CPT1B, DLK1, DOP1B, ECEL1, EDNRA, ELOVL5, FKBP5, G0S2, GATM, GIMAP4, GNAZ, HLA-DQA2, HOPX, HP, LPIN1, LURAP1L, MARCO, MBNL3, PLA2G2D, RAB30, RPL12, SCD, SERPINA3, SLC22A2, SLC25A30, SLC46A3, SLCO4A1, SOCS2, TENM4, TLE1, TP53INP1, TSKU, TTC39C, UGT2B7, ZBTB16

Column: 41598_2020_73885_MOESM6_ESM.xlsx-DE_miRNA_targets_Charolais_DE_G-Unnamed_1
Caption: Supplementary Information 6
Genes (31): ABCC4, AK4, ANXA2, CES1, CXCL2, CYP2C19, DLK1, GNAZ, GPNMB, GPX3, HLA-DQB1, INMT, KLHL13, LPIN1, LURAP1L, MIOX, NR0B2, PDK4, RND1, SCD, SERPINA3, SIRPA, SLC13A2, SLC4A4, SLC7A5, SPNS2, TBATA, THEM4, TMEM176B, TNC, TP53INP1

Column: 41598_2020_73885_MOESM6_ESM.xlsx-DE_miRNA_targets_KC_DE_genes-Unnamed_1
Caption: Supplementary Information 6
Genes (129): ABCG8, ABHD2, ACACA, ACMSD, ADAP2, AIF1L, AK4, ALAS1, APMAP, APOA1, ARG1, ARHGAP24, ARHGEF40, ASB9, ATP2A2, AUTS2, BAG3, BTG2, CAPN5, CARNS1, CCND1, CGNL1, CITED4, COL27A1, COQ10B, CXCL10, CYCS, CYP1A1, CYP2B6, DDIT4, DUSP1, EDNRA, ELOVL2, ERBB2, ERBB3, FGF21, FKBP5, FOXA3, GALE, GATA4, GBP6, GCH1, GCLC, GHR, GLCE, GLS2, GNMT, GOT1, GPRIN3, GSTM4, HAL, HEYL, HIVEP2, HMGCR, HOOK1, IFI30, IGF1, IL20RA, INSIG1, IRAK3, ITGA7, KYAT1, LPIN1, LRIG1, LURAP1L, MANF, MFSD2A, MKNK1, MOB3B, MPZL2, MYCL, MYO9A, NAV2, NMNAT2, NOPCHAP1, NPC1, NR0B2, NYNRIN, OAS1, OAT, OGDH, OTUD6B, P2RY2, PALMD, PER1, PIGR, PNP, PPARGC1A, RAB11FIP4, RBP5, RCL1, RHOJ, RILPL2, RNF125, RRS1, SAMD9, SCD, SDS, SERPINA3, SERPINI2, SLC16A10, SLC16A13, SLC17A9, SLC22A7, SLC25A15, SLC38A7, SLC7A2, SLCO4A1, STS, TAT, TLE1, TMEM140, TOP1, TP53INP1, TPH1, TRANK1, TRIB2, TSKU, TTC39C, TTPAL, TUBA8, USP2, WFDC2, ZBTB16, ZBTB9, ZCCHC24, ZDHHC9, ZFHX3, ZNF608
